Gene lists read by software from the paper's tables and supplementary files (Rummagene). Names were converted to human gene symbols, whatever the organism studied; row order is not kept.

Genes (20): AATF, BANF1, C1QBP, CHLSN, CSNK2A1, CSNK2A2, DBN1, DDX24, GRWD1, H2AC4, IMPDH2, MYH11, PURB, RPL10, RPLP0, RPS23, SETSIP, TMOD3, WDR12, YBX1
Column: v1.xml-Table_I-Gene_Symbol

Paper: PMC5730476
